Source: Rummagene, which extracts columns of genes from supplementary tables. Genes are given as human symbols even where the study used another organism, and not in the table's order.

Genes (268): ACAT1 ACAT2 ACP1 ACTB ACTR2 ADA ADCY1 ADD1 ADD2 ADORA1 ADRA1B ADRA2A ADRA2C ADRB2 AGAP2 ALDOA ANXA2 APP APTX AQP1 ARHGAP24 ARL15 ARRB1 ARRB2 ASIC1 ASIC2 ATXN7L3 BDKRB1 BDKRB2 BTBD2 BTG2 C1orf116 C7orf25 CA8 CACNA1B CACYBP CALB2 CALM1 CALM2 CALM3 CAMK1 CAMK2B CAMK4 CCNB1 CDC42 CDC73 CHGB CHRM2 CHRM3 CIC CMPK1 CNP CNPY2 CNR1 CNTN4 COPB2 CRHR1 CTNNA2 CXCR2 CYCS DCN DHCR7 DISC1 DLST DPP6 DRD2 DRD3 DSTN DYNLL1 ECHS1 EGFR EIF3H EIF3M EMC1 ERBB2 ERP44 F2R F2RL2 F2RL3 F3 FKBP3 FPR1 FSCN1 FURIN FYN GAPDH GLP1R GLP2R GLRX3 GNA15 GNAI1 GNAI2 GNAI3 GNAO1 GNAQ GOT1 GP1BA GPR26 GRB2 GRB7 GRIA1 GRIK1 GRIK3 GRK2 GRM1 GRM2 GRM3 GRM4 GRM5 GRM6 GRM7 GRM8 GSN HNRNPA3 HOMER1 HOMER3 HSP90AB1 HTR2A HTT IMPDH2 IQCN IQGAP2 ITGB1 ITGB7 ITPR1 LAMA4 LAMTOR5 LARP7 LRP2BP LRRC59 LTA LYAR LYN MAP4 MAPK1 MAPT MARK4 MC4R MRPL14 MRPS16 MTHFD1 MTNR1A MTNR1B MX1 MYC MYO6 NAA15 NANS NCK1 NEGR1 NFKBIA NLN NMI NPY2R NUDC OPRD1 PAFAH1B3 PCBP1 PCBP3 PCDHA4 PCMT1 PDCD5 PDE1B PDE1C PDE6G PGM1 PHKB PHKG2 PICK1 PIK3CA PIK3R1 PLA2G7 PLCB1 PLCB3 PLCG2 PPIH PPP2R1A PRDX1 PRKCA PRLHR PRMT1 PRPSAP1 PSAT1 PSEN1 PSMA1 PSMC1 PSMD1 PSMD11 PSMD13 PSMD6 PSME1 PTH2R PXN PYGL PYGM QRICH2 RAB2A RACK1 RALA RANBP1 RAP2A RCC1 RCC2 RGS12 RGS2 RHOA RIF1 RPA2 RPLP2 RPN2 RPS14 RRM1 RUVBL2 RYR1 RYR2 S100A6 SACS SCTR SDC3 SELE SERPINB9 SET SETD4 SF3B6 SGTB SHANK1 SHBG SIAH1 SLC2A1 SLC6A3 SLC7A10 SNCA SNRPB2 SOCS6 SOCS7 SORD SRC STAU1 STRAP STX12 SYK TBCA TBXA2R TCP1 TEAD3 TFAM TGM2 TJP1 TK1 TLR10 TNIK TPI1 TRAF2 TRMT112 TUBA1A TUBA1B TUBA4A TUBB TUBG1 TXN TYMS UBQLN4 UCHL1 USP24 VHL VIPR1 YWHAQ ZAP70
Column: 11689_2023_9483_MOESM1_ESM.docx-2-Gene
Caption: in individuals diagnosed with ADHD and/or autism. It defines the mGluR network as those 27**3**  Additional file 1: Supplementary methods. ADHD and Autism Phenotype Query Parameters. Supplementary Table S1. ADHD Inclusion/ Exclusion Table. Supplementary Table S2. Autism Inclusion/ Exclusion Table. Supplementary Table S3. mGluR Interacting Genes (n=273). Supplementary Table S4. CNVs in mGluR interacting gene regions significantly associated in ADHD cases vs. controls. Supplementary Table S5. CNVs in mGluR interacting gene regions significantly associated in ASD cases vs. controls. Supplementary Table S6. CNVs in mGluR interacting gene regions significantly associated in ADHD & ASD cases vs. controls. Supplementary Figure S1. DeepCNV Probability in mGluR CNVs Passing Prior Visual Inspection. Supplementary Figure S2. mGluR CNV Association Study Manhattan Plot

Genes (17): ARHGAP24 CACYBP CNTN4 GNAO1 GRIK1 GRM1 GRM5 GRM7 IQCN MAPT MTNR1B MYC NEGR1 PLCG2 PRLHR RAP2A SGTB
Column: 11689_2023_9483_MOESM1_ESM.docx-3-gene

Paper: PMC10148449
